Source: Rummagene, which extracts columns of genes from supplementary tables. Genes are given as human symbols even where the study used another organism, and not in the table's order.

Genes (6): NQO1, SOD1, ACTB, SOD2, TJP1, OCLN
Column: 40104_2021_589_MOESM2_ESM.docx-0-Gene_name1
Caption: gene (ACTB) expression level. A complete list of qRT-PCR primers is presented in Table **S2**  Additional file 2: Table S2. Primer sequences for quantitative real-time PCR

Paper: PMC8191009
